Paper: PMC11499588
Gene lists read by software from the paper's tables and supplementary files (Rummagene). Names were converted to human gene symbols, whatever the organism studied; row order is not kept.

Column: research.0511.nxml-Table_1-Gene
Genes (12): PEMT, SOAT2, PI4KA, DGAT2, FITM2, INPP1, BSCL2, DGAT1, SCARB1, BIN1, APOB, ABCA1
